Gene lists read by software from the paper's tables and supplementary files (Rummagene). Names were converted to human gene symbols, whatever the organism studied; row order is not kept.

Genes (8): FANCC MSH2 PMS2 FANCG ERCC3 ATM BLM CHEK2
Column: fgene-15-1327894.nxml-TABLE_1-Gene

Genes (5): PMS2 FANCC ATM FANCG ERCC3
Column: fgene-15-1327894.nxml-TABLE_4-Protein

Genes (169): PTEN FANCF XRCC1 CUL4B NEIL1 HMGB1 POLH UBE2T XRCC5 XAB2 PARP2 RAD51D POLD4 REV1 RAD51C RBX1 PNKP MUS81 XRCC3 ABRAXAS1 EME1 RPA1 POLE4 FANCM EME2 MLH3 GTF2H3 ERCC1 FANCA GEN1 LIG4 XRCC2 DDB2 PDS5B POLN GTF2H4 MLH1 CCNH TOP3B SMC6 SLX1A RAD23A ERCC5 APEX1 LIG1 PRKDC FANCC SSBP1 LIG3 RAD54L HMCES MNAT1 SMC5 NBN SEM1 BRCA2 NEIL2 BLM POLE FAAP24 NTHL1 RFC1 GTF2E2 UVSSA DCLRE1C MUTYH FANCB XPA APEX2 SHLD1 FAAP20 NEIL3 HELQ RAD50 SWSAP1 FANCD2 RAD23B HFM1 RPA3 FAAP100 HUS1 POLB FANCG PMS1 ERCC3 RBBP8 BARD1 GTF2H1 APTX MSH3 POLD3 DDB1 REV3L DNTT TRAPPC13 MSH6 PAXIP1 POLE2 TP53 ERCC4 MSH2 ATM MSH4 RPA4 RAD52 ERCC8 CETN2 BRCA1 NHEJ1 XPC CHEK2 MRE11 RAD54B RFC3 CDH1 PMS2 SLX1B SWI5 OGG1 POLK POLD2 TOP3A POLD1 SPIDR CDK7 RFC5 FANCL RPA2 PCNA FANCE PARP3 GTF2H2 POLL UNG RFC2 FANCI EPCAM POLI POLQ WRN PALB2 PARP1 TDG XRCC4 POLE3 MPG FEN1 MBD4 ERCC6 MSH5 STK11 APLF EXO1 RAD51 RAD51B PARP4 GTF2H5 SLX4 POLM ERCC2 DMC1 CUL4A BRIP1 XRCC6 MMS19 RFC4 ZSWIM7 SHLD2 SMUG1
Column: Table1.xlsx-Table_S1-Table_S1_The_full_list_of_the_169_DNA_repair_genes

Genes (26): BRIP1 MUTYH BARD1 RBBP8 PMS2 MSH2 FANCI DDB2 WRN FANCG BLM FANCA MSH3 FANCL MSH6 CHEK2 XPC RAD50 FANCC ERCC1 FANCM BRCA2 FANCF XPA ATM ERCC3
Column: Table1.xlsx-Table_S2-Table_S1_Unclassified_variants_in_DNA_repair_genes_identified_in_the_current_study

Paper: PMC10834681
